Gene lists read by software from the paper's tables and supplementary files (Rummagene). Names were converted to human gene symbols, whatever the organism studied; row order is not kept.

Genes (942): AARS1 ABCF1 ABHD10 ABHD14B ACAA1 ACAD9 ACADVL ACAT1 ACO2 ACP1 ACSL3 ACSL4 ACTA1 ACTBL2 ACTC1 ACTG1 ACTN1 ACTN4 ACTR3 ADPRS ADRM1 ADSS2 AFG2B AFG3L2 AHCY AHSA1 AIFM1 AIMP1 AIP AK2 AKAP11 AKAP12 ALCAM ALDH1A3 ALDH7A1 ALDOA ANAPC7 ANKLE2 ANO6 ANP32A ANP32B ANXA1 ANXA11 ANXA2 ANXA4 ANXA5 ANXA6 AP1B1 AP3D1 APEH APEX1 API5 APRT ARCN1 ARHGEF7 ARID1A ARPC1B ARPC5 ASF1B ASNS ASPH ATAD1 ATG16L1 ATG4B ATIC ATP1A1 ATP2A2 ATP5MC1 ATP6V1C1 ATP6V1G1 ATXN10 ATXN2L B2M BAZ1B BAZ2A BIN3 BKGD BLMH BLVRB BMS1 BSG BUB3 BZW1 C1QBP C8orf33 CACYBP CAD CALR CAND1 CANX CAP1 CAPG CAPN1 CAPN2 CAPNS1 CAPZA1 CAPZA2 CAPZB CASP7 CAST CBX1 CBX3 CBX5 CBX8 CCT2 CCT3 CCT4 CCT5 CCT6A CCT7 CCT8 CD44 CDC5L CDK12 CENPC CENPV CEP152 CFL1 CHCHD10 CHD1 CHD4 CHERP CHORDC1 CIAO1 CISD2 CKB CLIC1 CLIC4 CLTC CLUH CMC2 CNN2 CNP COLGALT1 COPA COPB1 COPG1 COPS3 COPS6 COPS8 COQ3 COTL1 CPNE3 CPOX CPSF2 CPSF3 CRABP2 CRBN CRLF3 CRYZL1 CSDE1 CSE1L CSK CSNK2B CSTF3 CTBP2 CTNNA1 CTNND1 CTPS1 CTSC CTSD CTTNBP2NL CTU2 CWC27 CWF19L1 DARS1 DARS2 DBN1 DBNL DCAF1 DCAF13 DCLK2 DCTN1 DCTN2 DCTN3 DCTPP1 DDAH1 DDB1 DDI2 DDX1 DDX17 DDX21 DDX23 DDX24 DDX27 DDX39A DDX39B DDX3X DDX42 DDX5 DDX51 DECR1 DENR DFFA DHX15 DHX30 DHX36 DHX38 DHX9 DIAPH1 DLD DLGAP5 DLST DNAJA2 DNAJC9 DNM2 DNMT1 DNTTIP1 DPP3 DPP9 DRAP1 DSCC1 DSN1 DSP DSTN DUT DYNC1H1 DYNLL1 DYNLL2 ECHDC1 ECHS1 EDC3 EDC4 EEF1A1 EEF1A2 EEF1B2 EEF1D EEF1G EEF2 EFHD2 EFTUD2 EHD4 EIF1 EIF2S3 EIF3C EIF3D EIF3E EIF3I EIF3L EIF4A1 EIF4E EIF4H EIF5 EIF5A EIF5A2 EIF5B EIF6 ELAC2 ENDOD1 ENO1 ENO3 ENOPH1 EPCAM EPRS1 ERH ERO1A ERP29 ERP44 ERRFI1 ESD EXOC5 EXOSC1 EXOSC10 EYS EZR F11R FABP5 FAF2 FAHD2A FAM120A FAM3C FASN FBL FBXO2 FDXR FEN1 FKBP1A FKBP2 FKBP4 FLNA FLNB FLNC FNBP1 FRG1 FSCN1 FTSJ3 FUBP3 FUS GALE GALK1 GALNT2 GAMT GANAB GAPDH GAR1 GART GCLC GCLM GCN1 GCSH GDI1 GDI2 GEN1 GFUS GGA1 GGCT GINS3 GLG1 GLO1 GLRX3 GLS GLUL GMFB GMPR2 GMPS GNAI1 GNAI2 GNB1 GNE GNL3 GNL3L GNPNAT1 GOT2 GPI GRB2 GRHPR GRPEL1 GRWD1 GSDMD GSPT1 GSR GSTO1 GSTP1 GTPBP4 GTSF1 H3-3A H3-7 HARS1 HAUS4 HDLBP HELLS HEXB HIBCH HK1 HMGB2 HNRNPA0 HNRNPA1 HNRNPA3 HNRNPAB HNRNPD HNRNPDL HNRNPH1 HNRNPK HNRNPL HNRNPM HNRNPR HNRNPU HNRNPUL1 HNRNPUL2 HPRT1 HSD17B10 HSDL2 HSP90AA1 HSP90AB1 HSP90B1 HSPA14 HSPA1A HSPA4 HSPA4L HSPA6 HSPA8 HSPA9 HSPBP1 HSPD1 HSPH1 IARS1 IARS2 IDH1 IDH3B IGF2BP2 IGF2BP3 IGF2R IK IL18 ILF3 ILKAP IMPA1 IMPDH2 INPP1 IPO5 IPO9 IQGAP1 IRGQ ITGAV ITGB4 ITPA KARS1 KDM3B KHSRP KIF5B KPNA2 KPNA6 KPNB1 KTN1 LACTB2 LAP3 LARP1 LARP4 LARS1 LCP1 LDHA LDHB LENG8 LETM1 LGALS1 LGALS3BP LHPP LIMA1 LIN7C LMNA LMNB1 LPP LRBA LRPPRC LRRC1 LRRC47 LRRC59 LRRFIP1 LSM12 LSM14B LSR LTA4H LYPLA1 LZTFL1 M6PR MACROH2A1 MAFF MAGEB2 MAGED2 MANF MAP2K3 MAP4 MAPRE1 MATR3 MBL2 MCM3AP MCM4 MCM5 MCM6 MCM7 MCMBP MDH1 MDH2 ME1 MEMO1 MET METAP1 METAP2 MIF MINPP1 MIX23 MKI67 MMUT MRM3 MRPL1 MRPL12 MRPL21 MRPL3 MRPL37 MRPL44 MRPL45 MRPL58 MRPS11 MRPS22 MRPS5 MRPS9 MRRF MRTO4 MSH6 MSI2 MSN MTA2 MTAP MTHFD1 MTHFD2 MTX2 MTX3 MVB12A MYH10 MYH9 MYOF NAA10 NACC1 NAE1 NAMPT NAP1L1 NARS1 NASP NCBP1 NDUFA2 NDUFS1 NF1 NHLRC2 NHP2 NIBAN2 NIFK NIPSNAP1 NIT2 NME1 NME2 NME3 NONO NOP58 NPEPPS NPM1 NPM3 NSA2 NSD2 NSMCE2 NSUN5 NT5C2 NT5DC1 NUBP1 NUBP2 NUCLEOLIN NUDC NUDCD1 NUDT15 NUDT2 NUP107 NUP133 NUP155 NUP210 NUP214 NUP50 NUP98 NUTF2 NXF1 OAT OGFR OGT OLA1 OSBP OSBPL3 OXCT1 OXSR1 P4HA1 PA2G4 PABPC3 PACSIN2 PAICS PALLD PAPSS1 PARK7 PARP1 PATJ PBK PCBP1 PCBP3 PCLAF PCNA PDCD6IP PDCL3 PDE12 PDIA3 PDIA4 PDLIM1 PDLIM5 PDS5A PDXDC1 PEBP1 PEPD PFAS PFKP PFN1 PFN2 PGAM1 PGD PGK1 PGM3 PGRMC1 PHF5A PHGDH PI4KA PIGU PIN1 PIR PITRM1 PKM PLCB3 PLCG2 PLEC PLRG1 PLS3 PMM2 PNP PNPO PNPT1 POLA2 POLD2 POLR1A POLR1E POLR1G POLR2A POLR2G PON2 POP1 POTEF PPA1 PPIA PPIAL4C PPID PPIF PPM1G PPP1CA PPP1R12A PPP2CA PPP2CB PPP2R2A PPP3CA PPP4C PPTC7 PRC1 PRDX1 PRDX2 PRDX3 PRDX5 PRDX6 PREP PRKCD PRKDC PRMT1 PRMT5 PRPF19 PRPF38B PRPS1 PRPS2 PSAT1 PSMA2 PSMA4 PSMA6 PSMB2 PSMB7 PSMC1 PSMC2 PSMC3 PSMC4 PSMC5 PSMD10 PSMD13 PSMD14 PSMD4 PSMD9 PSME3 PSME4 PSPC1 PTCD3 PTGES3 PTK2 PTPN1 PUF60 PWP1 PXN PYCR2 QARS1 QRSL1 RAB21 RAB3IP RACK1 RAD23B RALYL RANBP1 RANBP2 RANBP9 RANGAP1 RAP1B RAP1GDS1 RARS1 RBBP4 RBBP6 RBBP7 RBM10 RBM14 RBM25 RBM26 RBM4B RBM8A RCC1 RCC2 RDH11 RDX RECQL5 REXO2 RFC1 RFC2 RGS10 RHOC RIF1 RNH1 RNPEP ROCK2 RPA1 RPA2 RPAP3 RPL10 RPL10A RPL12 RPL18 RPL18A RPL22 RPL23 RPL27A RPL3 RPL30 RPL32 RPL4 RPL5 RPL7A RPL8 RPLP0 RPLP1 RPN2 RPS11 RPS12 RPS17 RPS2 RPS20 RPS21 RPS23 RPS27A RPS28 RPS4X RPS5 RPS6 RPS8 RPSA RSF1 RTCB RUVBL1 RUVBL2 S100A11 S100A6 SARS1 SART3 SBDS SCAF11 SCFD1 SCRN1 SEC23B SEC24C SEC31A SENP6 SEPTIN10 SEPTIN7 SEPTIN8 SEPTIN9 SERBP1 SERPINB8 SERPINH1 SF3B1 SF3B3 SFN SFXN1 SH3BGRL3 SHMT2 SKIC8 SLAIN2 SLBP SLC25A22 SLC25A5 SMARCB1 SMC3 SMC5 SMG1 SMS SND1 SNRNP200 SNRPC SNRPD2 SNRPD3 SNRPG SNU13 SOD1 SORD SPAG9 SPEN SPTAN1 SPTBN1 SQSTM1 SRCIN1 SRM SRP19 SRP9 SRPRB SRRM1 SRRT SRSF3 SRXN1 SSB SSRP1 STIP1 STK3 STK39 STN1 STRAP STXBP2 SYNCRIP TACC3 TADA1 TAGLN2 TALDO1 TARDBP TARS1 TBC1D15 TBC1D4 TBC1D5 TBL1XR1 TCEA1 TCF25 TCP1 TES TFRC THOC3 THOC6 THOP1 THUMPD3 TIAL1 TIMCC TK1 TKT TLN1 TLN2 TMED9 TMOD3 TMPO TNPO1 TOMM40 TOMM70 TONSL TOP1 TPD52L2 TPI1 TPM4 TPT1 TPX2 TRIM24 TRIM25 TRIM28 TRIM33 TRIM36 TRIP11 TRMT1 TSEN54 TSLIG3B TSN TSPO TSR1 TTC4 TTLL12 TUBA1A TUBA1C TUBA4A TUBA8 TUBAL3 TUBB TUBB2A TUBB4A TWF2 TXN TXNDC17 TXNDC5 TXNRD1 U2AF1 U2AF2 UBA1 UBA6 UBAP2 UBAP2L UBE2D2 UBE2I UBE2M UBE2O UBE2V1 UBE4B UBR2 UBR7 UCHL5 UGDH UHRF1 UIMC1 UMPS UNC119B UNC45A UPF1 UQCC2 UQCRC1 URB1 UROD USP10 USP13 USP14 USP5 USP7 UTP18 VASP VBP1 VCP VCPIP1 VDAC1 VDAC2 VDAC3 VPS13B VPS13D VPS26A WARS1 WDR1 WDR12 WDR5 WDR89 XPNPEP1 XPO1 XPO5 XPO7 XRCC1 XRCC5 XRCC6 XRN2 YAE1 YME1L1 YTHDC2 YWHAB YWHAE YWHAG YWHAH YWHAQ YWHAZ ZBTB7A ZC2HC1A ZC3HAV1 ZC3HC1 ZFP36L1 ZRANB2
Column: ADVS-11-2401502-s003.xlsx-Sheet1-Unnamed_1

Paper: PMC11481203
